Gene lists read by software from the paper's tables and supplementary files (Rummagene). Names were converted to human gene symbols, whatever the organism studied; row order is not kept.

Genes (535): MEF2B, GNAS, RNF43, CTNNA1, PPP6C, ZNF217, NF2, PMS2, PPP2R1A, RELA, HSP90AA1, PTEN, TNC, KMT2A, FLT1, RASA1, TAS2R60, IGF2R, NRAS, ABCB1, EPPK1, EBF1, TBL1XR1, HIF1A, CUL3, ARID2, YWHAE, CTNNB1, PTCH2, PLCG1, H3C2, GID4, NKX2-1, PYDC2, RPL5, TSPY1, PAX3, NUP93, STAT4, PHLPP2, RAC2, SPEN, GLI1, PLCH2, FBXW7, MED12, PDGFRA, CILK1, ARID1A, TCF4, RAD21, H3-5, SPOP, NOTCH2, FANCA, MUTYH, PAX8, TRAF7, SPTA1, SOX2, SRSF2, CHEK2, NFKBIE, RRAS, TCL1A, BCL11B, ROS1, ETV6, MAP2K2, SMAD3, RB1, TNFRSF14, EGFR, PBRM1, GATA3, RPTOR, PDK1, KRAS, ERBB2, TRPM3, GRIN2A, PIM1, TCF3, ZNF703, IRS2, EDNRB, FANCL, FLT4, COL2A1, SPRY1, MYD88, FOXA2, MAP3K5, ARAF, FGFR4, IKZF2, IL36A, AMER1, FUS, TET2, ARFRP1, ACVR1B, SOX17, IL7R, BCL2, NAV3, DYNC1I1, CSF1R, SDHC, SMARCA2, MCTP1, EPHB6, BARD1, NCOR1, SS18, AKT1, CYLD, BCL10, TAF1, NPM1, CUX1, SRC, EPHA7, NBN, USP7, STAT5A, GIGYF2, ALDH7A1, MCL1, ESR1, ALK, NSD1, MYC, U2AF1, PRKACA, CDC73, EPHB1, POLQ, BRAF, CD163L1, ATXN1, COL1A1, SMO, TSC1, CYP3A4, DCC, MYCL, EPHA3, MYH9, NSD2, CHD4, CEBPA, NF1, SETBP1, KMT2B, KMT2C, CD79B, WAPL, TSHR, CSF3R, BCL6, NIPBL, KMT2D, CIC, ATF1, B4GALT3, AXL, MGA, CDK6, IDH2, PTPRD, NUTM1, EPHB4, NOTCH1, INSR, WHR1, JUN, PTPN1, FGF23, USP6, XRCC2, FOXP1, SOX9, PALB2, FGFR3, EWSR1, KDM6A, PRX, PRSS1, CDH20, TMPRSS2, LRRK2, HGF, HSPA2, CCNE1, TRRAP, STAG1, ZNF668, JAK2, ERBB3, CDKN2B, LRP6, KDR, HOXA3, MYBL1, NT5C2, SUZ12, MAP3K2, PIK3R1, MAPK1, PKHD1, ADGRA2, FGF4, CDH5, TSHZ3, GATA1, MAFB, TP63, GSTP1, ELF3, TSHZ2, FH, INHBA, CDH4, CCND3, ATR, TBX3, XPO1, LEF1, VEZF1, PTPRK, GNAQ, FANCF, GRM3, FKBP9, MAP3K1, GPSM1, FLCN, RHEB, EZH2, AURKA, EGR3, PRDM1, FHIT, POLD1, CCNQ, RAD51, PTPRT, FUBP1, SMC3, MAF, LARS1, CCND1, IKBKE, FLT3, MAP3K7, TNKS, MPL, ZRSR2, GUCY1A2, NTRK2, SMG7, ACVR2A, MAPK8IP1, OR5L1, ATRX, PIK3CA, GTF2I, CDH2, AKT2, LRP1B, SLITRK6, DICER1, RHOT1, DPYD, EPHA5, RPL22, MAP3K9, DOT1L, ERG, CD274, SPRY2, H3-3B, GIPC3, MTOR, CREBBP, SF3B1, HLA-A, UGT1A7, ASH2L, NOTCH3, MEN1, SMARCA4, ARHGAP35, RIT1, CCN6, TADA1, PRKAR1A, DUSP4, CHEK1, CBFB, DDX3X, SNX31, STAT6, NTRK1, USP9X, RAD51D, CTCF, CDC42, CDH1, LTK, CRKL, SOS2, H1-2, DUSP2, FANCD2, PRKDC, MRAS, SDHA, ATM, TADA2B, GLI2, RAD50, PAX5, PIK3CG, VAT1L, ESR2, MAP2K4, BCOR, EPCAM, SDHD, ZMYM3, RBM10, HNF1A, PDPK1, DAXX, ETS1, JAK1, ASXL2, EMSY, MRE11, NOTCH4, HRAS, AXIN1, EIF4A2, STK11, RICTOR, TBX22, SIN3A, PPM1D, MITF, RUNX1T1, PAK3, CDK4, PTCH1, MDM4, FGF14, ABL1, CDKN1B, CALR, TFE3, CDKN2C, APC, FANCE, FOXO3, CYP2D6, PIK3R2, SOX10, CYP3A5, FGFR1, MYCN, AJUBA, BRIP1, ARID1B, ESPL1, MYB, CDKN1A, RAF1, STAG2, STAT3, KDM5A, TCF7L2, TRPM1, CCND2, MET, FGF3, NUP98, PTK2B, CKS1B, IKZF1, TNKS2, GAK, HDAC9, JAZF1, PDGFRB, TSC2, EZH1, PRKCA, SMC1A, DUSP6, DDIT3, NFKBIA, BAP1, ERCC2, ABL2, ASXL1, ACVR1, IKZF3, POT1, KIT, PCBP1, KDM5C, FANCC, GNA11, SETD2, MLH1, CLDN18, AXIN2, FYN, FANCG, TLR4, YAP1, SMARCB1, RARA, SHH, FOXL2, BLM, UGT1A1, SDHB, FGF19, FSIP1, EPHA6, MDM2, KEAP1, ID3, TENT5C, MECOM, XRCC3, STAT5B, ERCC6L, KLF4, CDKN2A, CYP2C8, HOXB13, POLE, VHL, FGFR2, PDCD1LG2, ERBB4, FOXO1, SMAD4, WRN, AKT3, AURKB, AR, PDGFB, DDR2, SHOC2, GAB2, TP53, APOBEC3G, BRCA1, FGF10, GATA2, SPRED1, TERT, PHF6, FBXO43, FOXP4, LIFR, CDK12, FOXA1, BCL2A1, RRAS2, BCL2L12, IRF4, ZFHX3, XRCC6, FGF6, MSH6, KLHL6, BIRC3, REL, SH2B3, RAC1, EP300, GSK3A, NFE2L3, TFEB, SGK1, BCL2L2, RHOA, BCORL1, BTK, XRCC5, RAD51C, IGF1R, CRLF2, KAT6A, CXCR4, TNFAIP3, IDH1, POU3F2, TGFBR2, EIF1AX, BRCA2, GSK3B, NTRK3, DNMT3A, SOS1, SPRY4, ARID5B, CD79A, RUNX1, RET, MSH2, SUFU, JAK3, CDK8, TACC1, PTPN11, WT1, TOP1, SMAD2, SOCS1, BRD4, MAP2K1, PDS5B, GNA13, TPMT, H3-3A, CBL, NFE2L2, HSPA5, CARD11
Column: NIHMS1529305-supplement-4.xlsx-TargetGenes-Gene
Caption: to perform targeted sequencing of a panel of 500 genes commonly involved in cancer (**Supplementary Table 2**)

Genes (39): PLCB4, PRKAG2, RAF1, INPP4B, PIK3R2, ATR, ETS1, BAP1, CLPTM1L, SOX10, NSD1, FOXO1, PIK3CA, GRIN2A, PTEN, FLT1, RHOA, ATM, SF3B1, KMT2D, EZH2, PTPRT, EIF1AX, IRS2, KMT2A, GNAQ, GNA11, TSHR, KCNIP4, TMPRSS2, JAK1, RET, PREX2, KLF4, POT1, MED12, PBRM1, GRM3, CIC
Column: NIHMS1529305-supplement-5.xlsx-Sheet1-Unnamed_1
Caption: Point mutation calls are available in **Supplementary Table 3**

Paper: PMC6632071
